Paper: PMC11218284
Gene lists read by software from the paper's tables and supplementary files (Rummagene). Names were converted to human gene symbols, whatever the organism studied; row order is not kept.

Column: 12967_2024_5418_MOESM1_ESM.pdf-0-Antibody
Genes (10): S100A8, FOXP3, FAP, HAVCR2, IDO1, MPO, CD34, CD68, CD8A, CD163
